Paper: PMC3654816
Source: Rummagene, which extracts columns of genes from supplementary tables. Genes are given as human symbols even where the study used another organism, and not in the table's order.

Column: v1.xml-Table_1-Enzyme; v1.xml-Table_2-Enzyme
Genes (5): CYP3A4 CYP1A2 CYP2C19 CYP2C9 CYP2D6
